Source: Rummagene, which extracts columns of genes from supplementary tables. Genes are given as human symbols even where the study used another organism, and not in the table's order.

Genes (15): BRSK2 CDK8 CERK FAM47E KALRN MAGI2 MET MOB3C PDK2 PRKCH PRKCZ PTK2 SIK3 STK24 TNK2
Column: 13062_2025_Article_654.nxml-Table_2-2_h_Rosiglitazone-_Rep1; 13062_2025_Article_654.nxml-Table_2-48_h_Rosiglitazone-_Rep1

Genes (14): BRSK2 CDK8 CERK FAM47E KALRN MAGI2 MET MOB3C PRKCH PRKCZ PTK2 SIK3 STK24 TNK2
Column: 13062_2025_Article_654.nxml-Table_2-2_h_Rosiglitazone-_Rep2

Genes (13): BRSK2 CDK8 CERK FAM47E KALRN MAGI2 MET PRKCH PRKDC PTK2 SIK3 STK24 TNK2
Column: 13062_2025_Article_654.nxml-Table_2-48_h_Rosiglitazone-_Rep2

Genes (18): CDK8 CERK FAM47E HGS KALRN MET MOB3C PDK2 PFKFB4 PRKCZ PRKDC PRPF6 PTK2 SIK3 SPEG STK24 STK35 TNK2
Column: 13062_2025_Article_654.nxml-Table_3-Treatment_Hours

Genes (442): AAR2 ACAD9 ADAP1 ADCK2 ADRB2 AGR2 AKT1 ANXA2 ARAF ARHGAP26 ARMC8 ARRB1 ARRDC3 ASAP1 ATG101 ATG4C ATM ATP6V1C2 AURKB AVPR2 BAD BAG3 BCAR3 BECN1 BIN1 BIRC5 BLK BRD4 BSG C1D C1QBP CABCOCO1 CAMKK2 CASP2 CBL CBLB CCNA1 CCNDBP1 CCR5 CD2BP2 CD44 CD83 CDC5L CDH1 CDK19 CDK2 CDK8 CDK9 CEACAM21 CENPA CERK CFTR CHD1L CIB1 CLK2 CLN3 CLTC COPS5 CREBBP CRK CSNK1A1 CSTF2 CTNNB1 CTSB CTSS CTTNBP2NL CUL3 CUL5 CUL7 CXCR4 DAPK3 DCLRE1B DCLRE1C DDA1 DDX23 DEPDC1B DHX9 DLAT DNAJC5 DNAJC7 DNM2 DPP4 EAPP EBP ECT2 EGFR EGLN3 EHD1 ELAVL1 ELK1 ENO3 EP300 EPHA1 EPS15 ERBB2 ESR1 ESR2 F11R FADD FBXO6 FECH FEZ1 FEZ2 FLII FOXD4 FYN FZR1 GAB2 GABARAP GAK GALT GCFC2 GIT1 GJA1 GLIS2 GLMN GMNN GOLT1B GPR156 GRB14 GRB2 GRB7 GSK3B GSN GTF2F1 GTSE1 H2AX H3C1 H4C16 HAVCR2 HCK HDAC11 HDGF HDLBP HEPACAM2 HGH1 HGS HIF1AN HOXB7 HSCB HSH2D HSP90AB1 HSPA5 HSPA8 HSPBP1 HTT IGF1R IKBKG IL20RA IL2RB ILF2 ILK INPPL1 IQCB1 IRAK1 ISG15 ITGB4 ITGB5 JAK1 KALRN KCTD17 KDELR2 KIAA1143 KIF21B KRT15 KRT18 KRT19 KRT31 KRT38 KRT6A LCK LDOC1 LGALS9 LLGL1 LMNA LPAR4 LPXN LRIG1 LRRFIP1 LRRK2 LSM1 LSM2 LSM3 LSM4 LSM5 LSM6 LSM7 LTBR LYN LYST LZIC MAGIX MAP2K3 MAP2K5 MAP3K3 MAPK7 MAPK8IP3 MAU2 MCC MDC1 MDM2 MED10 MED19 MED21 MED25 MED26 MED28 MED29 MED30 MED6 MED8 MED9 MEPCE MET METTL1 METTL14 METTL3 MLH1 MOB3C MRAP2 MYC NBN NCK1 NCK2 NCOA6 NEDD4L NEDD9 NEK4 NF2 NFATC2 NFKB1 NFKB2 NHEJ1 NIPSNAP2 NMI NOP16 NOTCH1 NPHP1 NR1H4 NUCB1 OCIAD2 PARD3 PARD6A PARD6B PARD6G PARP1 PAWR PCBP1 PDCD10 PDHB PDK2 PDK3 PDPK1 PELP1 PFKFB3 PFKFB4 PGCKA1 PHKG2 PIAS1 PIK3R2 PINK1 PKD1 PLK1 PLXNB1 PLXNB2 PMEPA1 PMS2 POLR2A POT1 PPP1CB PPP3CA PPP3CC PRCP PRKAA2 PRKAB2 PRKACA PRKCZ PRKDC PRKG1 PRMT1 PRMT5 PRP4K PRPF19 PRPF4 PRPF6 PTAFR PTEN PTK2 PTK6 PTPN1 PTPN11 PTPN12 PTPN23 PTPN6 PTPRB PTPRJ PTPRO PTRH2 RAB4B RAB5A RAC1 RAD21 RAF1 RANBP10 RANBP9 RASSF1 RB1CC1 RBM42 RECQL5 RELA RELB RFC2 RHOA RIPK3 RIPK4 RNF144A RNF144B RNF4 RNPS1 RPS14 RTCB RTRAF RUVBL1 SART1 SCGB1D1 SERPINB2 SF3A3 SH2B2 SH2B3 SH2D1A SH2D1B SH2D2A SH3KBP1 SHB SHC1 SHC2 SHC4 SIK1 SIK3 SIKE1 SIRAL2 SIRT6 SLA2 SLK SMAD2 SMAD3 SMAD4 SMAD5 SMARCA2 SNAP25 SNCAIP SNRNP40 SNRNP70 SNRPA SNRPB SNRPE SNRPF SNRPG SNRPN SNW1 SNX9 SOCS1 SOCS3 SOCS6 SP1 SQSTM1 SRC SREBF1 SRRM2 STAT5A STK24 STK35 STUB1 SUMO2 SYT12 TADA2A TBCB TCEA1 TEC TELO2 TEX101 TGFB1I1 THRA TIAM2 TINF2 TLE5 TMPRSS2 TMPRSS4 TNFRSF1A TNFRSF1B TNFRSF9 TNK2 TNS3 TNS4 TOP1 TP53 TPCN2 TPTE TRADD TRAF3IP3 TRAF6 TRAK1 TRIM41 TRIP6 TRRAP TSC2 TSSC4 TTC4 TTI1 TTI2 TXK TXNL4A TXNL4B UBQLN2 UBR5 USF1 USP39 VAPB VAV3 VCAM1 VCL VHL VPS16 VPS37A VPS37C VWCE WASHC1 WDR76 WDR77 WRN WWC1 WWOX XRCC4 XRCC5 XRCC6 YWHAB YWHAG YWHAH YWHAQ YWHAZ YY1 ZNHIT2
Column: 13062_2025_654_MOESM1_ESM.docx-0-Source_Node

Genes (521): ABI2 ABL1 ABL2 ACLY ACTN4 ADH1C AGER AHCYL1 AIFM1 AIRE AKT1 AKT2 AKT3 ALDH18A1 ALDH7A1 AMPH ANXA2 AP2A2 AP2M1 AP3S1 APC APLP2 APOD APOL2 APP AR ARAF ARL6IP1 ARRB2 ASNS ASPH ATP1A1 ATP2A2 BAG2 BAG6 BCAR1 BEGAIN BLVRA BMX BRCA1 BRINP3 BSG BTK BUB1B BUD13 C1orf174 C1orf94 CAB39 CAD CALU CAMSAP3 CASK CBS CCDC174 CCDC33 CCNC CCND2 CCNT1 CCT2 CCT3 CCT4 CCT5 CCT6A CCT7 CCT8 CDC37 CDC37L1 CDC42 CDC42BPB CDK16 CDK4 CDK6 CDK8 CDK9 CDKN2B CDR2 CEBPB CELF1 CEP55 CEP63 CERK CFL1 CHEK1 CHUK CIB1 CLTC CPN1 CPT1A CRK CRMP1 CRTC2 CRX CSK CSNK2A1 CSNK2B CTDP1 CTDSPL2 CTPS2 CTTNBP2 DAZAP2 DCAF1 DCC DCTN2 DDA1 DDX23 DDX5 DECR1 DEF6 DENND4C DISC1 DLG4 DNAJA1 DNAJA2 DNAJA3 DOCK1 DSP DYDC1 DYNLL1 EFTUD2 EGFR EHMT2 EIF4ENIF1 EIF5 EIF5A EPB41L4B EPB41L5 EPHA2 ERBB2 ERBB3 ERG ESR1 ESRRG EWSR1 EXOC7 EXOC8 EZR FABP5 FAM161A FAM168A FAM47E FARP2 FAT1 FBL FES FGFR1OP2 FGFR4 FGR FKBP5 FYN G3BP2 GAB1 GCFC2 GEMIN2 GEMIN5 GET4 GFAP GGA2 GKAP1 GLG1 GRB2 GRB7 GTF2I GTF3C5 GTPBP4 HADHA HADHB HAP1 HCK HERC2 HGF HGS HIF1A HLTF HNRNPA3 HNRNPDL HNRNPF HNRNPH3 HSF1 HSH2D HSP90AA1 HSP90AB1 HSPA6 HSPA8 HSPB1 HSPD1 HUWE1 IK ILF3 ILKAP ING5 INTS4 IPO5 IRS1 ISG15 ISOC1 ITCH ITGA4 ITGAV ITGB1 ITGB3 ITK ITSN2 JAK2 JPH3 JUN KALRN KAT2A KAT2B KEAP1 KIAA0753 KIAA1217 KPNA1 KRT10 KRT13 KRT33B KRT40 LAMC3 LATS2 LIG4 LITAF LLGL2 LURAP1 LYN MAGED1 MAP1LC3B MAP3K10 MAP3K7 MAP4K4 MAPK1IP1L MAPK9 MARK4 MAT2A MAT2B MATK MCF2 MCM2 MDM2 MED1 MED11 MED12 MED12L MED13 MED13L MED14 MED15 MED16 MED17 MED18 MED20 MED22 MED23 MED24 MED27 MED31 MED4 MED7 MEST MET MIF4GD MOB3C MOB4 MRE11 MRFAP1L1 MRPL12 MRPL53 MRPL55 MRPS2 MSN MTBP MTHFD1L NAP1L1 NAP1L4 NCBP1 NCF1 NCK1 NDC80 NDEL1 NEDD4 NEDD4L NEDD8 NEO1 NIPSNAP1 NIPSNAP2 NOC2L NOTCH2NLA NPM1 NPM3 NR3C1 NRXN1 NUCLEOLIN NUMB NUP54 NUP62 ODAD1 OSBPL5 P4HA3 PAK1 PAM PARP1 PCF11 PCNA PCSK1 PDCD6IP PDGFRB PDHA1 PDHX PDIA4 PDK1 PDK2 PDLIM1 PEBP1 PEDS1 PFKFB1 PFKFB4 PFKM PIAS4 PIDD1 PIK3CA PIK3R1 PIK3R3 PLCG1 PLCG2 PLD3 PLXNB3 POGZ POLD1 POLR1D POLR2C POLRMT PPFIBP1 PPP1CA PPP1R12A PPP1R16A PPP1R7 PPP2CA PPP2CB PPP2R1A PPP2R1B PPP6C PPP6R2 PRDX1 PRDX4 PRKACB PRKAR1A PRKCA PRKCD PRKCI PRKCQ PRKCZ PRKDC PRMT1 PROSER2 PRPF3 PRPF31 PRPF4 PRPF6 PRPF8 PRR14L PRRC2B PSMA5 PSMC4 PSMD11 PSMD13 PSMD6 PSMD7 PSME3 PTCD3 PTK2 PTPN1 PTPN11 PTPN23 PWWP2B PXN RAD18 RAF1 RASA1 RBBP8 RBM26 RBM4 RBM45 RCN2 RELA REPIN1 RHOBTB3 RIOK1 RNF8 RPA1 RPA2 RPS24 RPS3A RPS6KB1 RPUSD4 RSU1 RUVBL2 SCAMP3 SCPEP1 SCRN1 SELE SF3A3 SF3B3 SH2B1 SH2D2A SH2D3C SH3BP2 SHC1 SHC3 SHD SIAH1 SIK3 SLC25A3 SLC25A4 SLC25A5 SLC25A6 SLMAP SMAD1 SMARCB1 SMU1 SNRNP200 SNRPA1 SNRPD1 SNRPD2 SNRPD3 SNX1 SOCS2 SOCS3 SOCS5 SOS1 SPEG SPG7 SRF SRGAP1 SRPK1 STAM STAM2 STAP1 STAT1 STAT3 STK11 STK24 STK25 STK26 STRIP1 STRIP2 STRN STRN3 STRN4 STXBP1 SUPT7L SWAP70 SYK SYNCRIP SYNE2 SYNJ2 TAF1 TAF13 TBC1D22A TBC1D28 TBX3 TCP1 TEKT1 TERT TFCP2 TFG THRAP3 TIMM50 TJP2 TLN1 TMCC2 TNK2 TNS1 TNS2 TNS3 TOP2A TP53 TP53BP1 TRAF4 TRAP1 TRIM17 TRIM26 TRIM27 TRIM28 TRIM69 TRIM72 TRIP6 TSC1 TSG101 TUBB TUBB2A TUBB4B TUBB6 TUFM U2AF2 UBA1 UBE2I UBE2O UBL4A UBP1 UBQLN1 USHBP1 USP1 UTP4 VAV2 VPS37B WDR26 WDR43 WDR77 WWP1 XPA XPO1 XRCC1 YES1 YWHAB YWHAE YWHAG YWHAH YWHAQ ZAP70 ZBTB10 ZBTB24 ZBTB35 ZNF302
Column: 13062_2025_654_MOESM1_ESM.docx-0-Target_Node

Genes (10): CDK8 CERK HGS MET PRKCZ PRKDC PRPF6 PTK2 STK24 TNK2
Column: 13062_2025_654_MOESM1_ESM.docx-1-Degree_1

Genes (10): CDK8 CERK EGFR HGS MET PRKCZ PRKDC PRPF6 PTK2 STK24
Column: 13062_2025_654_MOESM1_ESM.docx-1-Betweenness_1

Genes (10): CDK8 EGFR HGS HSP90AA1 HSPA8 MET PRKCZ PRKDC PRPF6 PTK2
Column: 13062_2025_654_MOESM1_ESM.docx-1-Closeness_1

Genes (7): CDK8 HGS MET PRKCZ PRKDC PRPF6 PTK2
Column: 13062_2025_654_MOESM1_ESM.docx-2-Gene

Paper: PMC12153098
